Paper: PMC9100117
Source: Rummagene, which extracts columns of genes from supplementary tables. Genes are given as human symbols even where the study used another organism, and not in the table's order.

Column: ijms-23-04650.nxml--Gene
Caption: 4 and GSDV attending to their ‘molecular characterization’ was evaluated by means of ANNs (**Table 5**)  Relationship between candidate proteins and GSDV described by molecular characterizationMYH (*)Persistent contraction of muscle cellATP2A1 [25]TPM1 (*)TNNI2 (*)TNNT3 (*)PYGM (**)PDLIM7ACTN3MYBPC2FHL3FHL1MYLPFAKR1B1CMBL
Genes (5): TNNT3, TNNI2, TPM1, MUTYH, PYGM
